Gene lists read by software from the paper's tables and supplementary files (Rummagene). Names were converted to human gene symbols, whatever the organism studied; row order is not kept.

Genes (8): C2 C12orf57 C3 C9 C5 C6 C7 C4A
Column: 9976048.f1.docx-3-Site_ID
Caption: Tables (S1–S4) represent the Supplementary Information from analytical data that were used to explain the assessment of risk in the studied area. For each sampling area category, the mean concentration (±standard deviation), site ID, and location have been duly given.   Click here for additional data file

Paper: PMC8270695
